Source: Rummagene, which extracts columns of genes from supplementary tables. Genes are given as human symbols even where the study used another organism, and not in the table's order.

Genes (6): TSC22D3, DUSP1, MAVS, GAPDH, TRAF3, RIGI
Column: v1.xml-TABLE_1-Gene_name

Paper: PMC3904736
